Paper: PMC9099074
Source: Rummagene, which extracts columns of genes from supplementary tables. Genes are given as human symbols even where the study used another organism, and not in the table's order.

Column: DataSheet1.xlsx-Supp_Table_1-Unnamed_0
Caption: Click here for additional data file
Genes (590): CELSR1, MFAP3L, SUGCT, CRYM, CASQ2, ROBO3, FXYD5, SERPINE1, DUOXA1, CXCR6, SLC26A4, GLB1L3, SYT16, PLCH2, KLHL35, C8G, PPP2R3B, PCDHGA3, CX3CL1, MARCHF4, SEPTIN3, BHLHE40, CSF2RB, CNN1, SLC28A1, MYOZ1, PCDHB13, KLHDC9, RASGRF1, NOTUM, SYT8, HSPB7, INAVA, ANG, AADAT, SLC1A6, ARNT2, IGFL2, PTH2R, MYH14, H1-2, FANCB, KRT6A, SDC4, DSG1, SOX4, ADAMTS16, TNC, PBX4, EPHB2, GJB5, UNC13D, ACHE, ALOXE3, GTPBP6, EPHX4, YPEL4, DES, KHDRBS3, PKP1, SLC17A9, STX11, RNF223, HAGHL, DNAH9, PDLIM2, ENTPD8, FLT1, SERF1B, FA2H, FAM110A, B3GALT5, FAM174B, ACTA1, C1QTNF12, FAM43B, TPBG, LAIR2, CR1L, DCLK3, VTCN1, MMRN1, ASPHD2, ASPN, HECW2, ADAM19, LAMB3, SPMIP6, FN1, STPG3, TRIM61, KRT24, MYCN, INHA, SLC5A11, SH3RF2, FKBP2, HTRA1, SEPTIN5, SCN11A, ARHGAP45, CFAP96, PDZD7, ANKRD37, TRHDE, PROCR, TYW1B, CD83, TCL1B, TTR, PNCK, SCUBE3, SLC6A20, MYOC, SLC7A1, ASTN2, HK2, IGF2BP2, SPTBN2, IL18R1, ESPN, KRT19, TIMP2, MRGPRE, KRT17, ROPN1L, RGS16, ARHGEF35, ODAD1, TNFRSF18, ACVR1C, TBC1D26, PI16, CCSAP, SFN, AFAP1, TBC1D3D, GFPT2, RGS1, PLPP2, MTMR4, RIPOR3, SV2B, DAPK1, KIFC2, LEP, SLITRK4, ANO1, CITED2, BEAN1, SUN3, ADAP1, CNTNAP3C, LVRN, COTL1, TIMP3, TMEM108, HILPDA, NTF3, CALHM4, KRT5, CLDN19, FSTL3, HSD17B13, DCST2, CRABP2, SLC22A2, DOC2A, FLRT2, LDLRAD2, PRKAG2, SLC12A8, PGAP4, UPK1B, SLC39A8, PYCR1, NBPF4, CD9, ZNF703, CST6, AOC1, TAS1R3, EVPL, LEFTY2, NPNT, NAIP, ALDH1A2, TPM1, KLRG2, LRRC75B, CLDN1, ADTRP, SEMA3D, MLPH, ENDOG, APLN, DPP6, DUSP10, TRIM64B, IFI30, SLC7A11, CTNNA3, BMERB1, CILP, GREB1, TCF7L2, TMEM191B, PTN, COMP, FAM3D, NGEF, LLGL2, LIMCH1, IGSF3, GPR4, OMD, ITGB6, RHBDL3, MYO7B, SOX15, OXTR, ANXA4, P2RX5, DLK2, PLCD3, LAMA3, FBXO32, KIAA1755, KRT14, PTPRR, CPE, CHI3L1, AMZ1, PHGDH, ENKUR, PALM3, PGR, TMEM158, SLC16A1, RHOU, ACKR2, IZUMO4, SERPINE2, SCX, CRH, CYP8B1, HOXB2, NAPRT, NGF, CAPN12, SDR42E1, PIPOX, PKD1L2, TMPRSS9, TECR, GATA3, PRSS27, SLC6A9, ITGA8, SLC6A11, XCR1, ST8SIA1, OXGR1, ERP27, KRT7, ADGRL3, XCL2, ACOT2, FAT2, FHOD3, ZBTB20, PRR15, JPT1, KLC3, TGFBR3L, COCH, MELTF, LOX, ANKRD22, ITGA11, CYSRT1, S100A14, COL28A1, TCEA3, CCER2, SNAI1, ASCL2, MYO18B, RHOD, RBM38, CCN5, ENPP4, ATP10B, WNT7B, P2RY1, KCNK12, NKAIN4, DIRAS1, EDN3, SEMA4A, ASAP3, TJP2, SRRM3, CNTF, SLC6A15, USP18, RAB6C, EGLN3, GPR141, ALPK2, RNF208, EPYC, SYDE1, HAND1, MAPK15, CHIT1, SOD3, TAF1L, IER3, FTCD, TMEM191C, RCOR2, IL2RB, ADGRF4, H3C10, SERPINB5, PKP2, HMGCS2, COL17A1, NPW, SPAG4, CCDC74A, B4GALNT3, CPXM2, ST6GALNAC5, HHIP, PRG2, S100A4, A2ML1, C19orf67, CCR3, EBI3, ESRRB, FBXL13, IL1RN, CHRM5, GNAO1, CD160, PRELID2, KYAT1, PTGES, IL17D, EFHC2, ANXA8L1, DKK1, PLPP7, PRSS8, LYNX1, AHNAK2, CDH2, NECTIN4, FMO1, CALHM3, ZG16B, KL, SERPINB11, PTGIS, CIMAP1B, APOBR, PCSK1N, POU5F2, DIO2, WIPF3, EMX2, SLC17A7, FRZB, PPP1R1C, RAB6B, MRO, NCS1, RORB, CABP1, IL17RE, HEXB, CFTR, ANGPT2, ICAM5, RAB9B, GABRG2, ANGPTL4, SPEG, SIK1, ADM2, ANKRD24, CA10, IGSF9, DNAH11, ANOS1, GALNT6, BNIPL, IL1R2, SACK1A, TREML1, NLRP7, AK5, TLE6, PFKP, FBXL22, B3GNT7, C12orf75, KRT16, TNNI2, VWCE, KCNH2, PRSS22, GALNT3, CERCAM, ITGA7, SPATA46, CAPG, CYB5R2, SIRAL2, FAM131B, TNFSF14, SCEL, CDA, KCNH6, ARPC4-TTLL3, CIMAP3, PRL, IL17REL, NIM1K, MEX3D, TLX2, H2AC8, CHRDL1, GPLD1, PLIN2, NRTN, PLN, LMTK3, VWA3A, GLIS1, PLEKHG6, CORO2A, PADI1, HLA-G, APOM, HR, GABRB3, P2RX6, AQP1, CYP1A1, RCAN2, PLPPR4, GFI1, DSG2, C6orf141, EPGN, SMOC2, ERRFI1, CD274, PZP, VIT, FAM178B, ADSS1, P2RX2, HSD17B6, PSG5, CALCR, TSPAN1, PRRX2, LIPK, LGALS9B, TMEM200A, GPRC5A, ISM2, SLCO2A1, PLCL2, IL18BP, MAGEA4, BMX, PKDCC, C14orf132, POMC, FLNC, MUC16, ITM2A, NTN5, P2RX1, C1orf116, RASSF7, SAPCD1, GIPR, GUCA2A, BIRC7, NLRP2, HAPLN3, KLHDC7B, CR1, SFRP1, RIMKLA, KCNMB1, NCAM1, MFAP5, WT1, LRRN1, RHPN2, TMEM119, HSF4, LPAR2, GPS2, NMNAT2, SGCD, SOX9, CTSG, AIFM3, LAMC2, SYTL1, MFAP2, COL12A1, STAB2, QSOX1, TNNT3, TMEM178A, MISP, SLC6A2, TMEM238, PCDHGA1, PNPLA7, CRB2, SACK1E, GPNMB, MROH6, ISLR2, C11orf96, NDRG1, LGSN, TNFAIP2, SPHK1, PCSK6, ACTG2, PTGFRN, VSTM2L, SMIM17, NTRK2, SLC9A3, OVOL2, NOX4, KCNJ16, NEURL1, SACK1G, SLC5A9, KRT8, INSIG1, DACT3, IL2RA, NUAK1, PTPRF, ST6GALNAC2, HBQ1, PLEKHN1, EPHA5, COL19A1, PTHLH, MTSS2, S100Z, SLC6A8, CCL28, IGSF8, GEN1, LY6G6C, SLC16A3, EFHD1, SSH3, WFDC3, CREG2, PTK2B, ZBED2, MADCAM1, PDGFRL, BAIAP2L1, WHRN, HMGB3, SOWAHD, PLAC8, CLIC3, PIANP, HTRA4, CAPN8

Column: DataSheet1.xlsx-Supp_Table_1-SYMBOL
Caption: Click here for additional data file
Genes (591): CERCAM, SLC9A3, ST6GALNAC2, ASAP3, NCAM1, KRT7, SCN11A, HEXB, SLC17A7, KIFC2, IL17REL, S100A14, GJB5, NOX4, GFPT2, ARPC4-TTLL3, ANKRD22, C19orf67, SERPINB5, CRABP2, TMEM119, MYO18B, RCOR2, PSG5, KRT14, NEURL1, GUCA2A, ITGA11, SLC7A1, SOX15, SLC5A9, TCL1B, TLE6, TPM1, FLT1, LEP, FAM43B, AMZ1, C12orf75, KHDRBS3, KRT24, HECW2, SOD3, DNAH9, LPAR2, LAIR2, FTCD, ANGPT2, MYCN, EPHB2, PCDHGA3, FKBP2, MTSS2, HOXB2, CAPN8, TCF7L2, ESRRB, IGSF8, FAM178B, BEAN1, C1orf116, NKAIN4, NLRP7, PRELID2, NDRG1, SLITRK4, AADAT, MYOZ1, GALNT6, KLHL35, KLHDC9, OVOL2, ERP27, ISM2, TNFAIP2, RHBDL3, AOC1, UPK1B, CABP1, PLIN2, MAPK15, ZG16B, NUAK1, OXGR1, NRTN, SACK1E, COCH, ALDH1A2, KRT5, GABRB3, HLA-G, KCNH6, CLDN19, CCDC74A, H2AC8, GLIS1, CDA, CHRM5, FAM174B, IL2RB, CILP, CPE, MFAP5, EGLN3, MRGPRE, DIRAS1, HSD17B6, TAF1L, CHRDL1, CD83, ASPHD2, ADGRF4, SLC28A1, POMC, S100Z, LAMA3, SLC39A8, DSG1, PYCR1, PLN, ROPN1L, TNFRSF18, NTF3, FAM3D, ARHGEF35, CASQ2, SAPCD1, RHPN2, DKK1, PIPOX, SNAI1, MELTF, ADAMTS16, IGFL2, CPXM2, SEMA3D, CITED2, GALNT3, GREB1, S100A4, CIMAP1B, TCEA3, EPYC, TNNT3, IL17RE, CAPG, SRRM3, SERF1A, PLAC8, HTRA1, FA2H, HAND1, FAT2, GEN1, ITM2A, PDLIM2, XCL2, CALHM4, EPGN, TMEM200A, GLB1L3, GFI1, CCR3, NPNT, LGSN, TBC1D26, LY6G6C, LAMB3, CA10, ANKRD37, KLC3, FSTL3, ANG, COL28A1, ANOS1, IGSF9, ST6GALNAC6, SLC17A9, SDR42E1, ESPN, FLRT2, ISLR2, NTRK2, PRSS27, ADGRL3, SLC6A20, ACTA1, POU5F2, PCSK6, CD274, ADM2, LEFTY2, RGS16, FLNC, NAPRT, DPP6, TNNI2, PCSK1N, DCLK3, RASSF7, H1-2, CCL28, COL17A1, ASTN2, ERRFI1, ADTRP, FN1, ST8SIA1, NGEF, APLN, SMIM17, SV2B, PHGDH, SIK1, ENPP4, KRT8, TGFBR3L, CFAP96, DES, PRKAG2, MFAP3L, RAB6C, OXTR, C6orf141, SPHK1, VSTM2L, SLC16A3, EFHC2, IFI30, SSH3, FHOD3, ITGA7, SH3RF2, BHLHE40, MAGEA4, RASGRF1, TJP2, PLCL2, RCAN2, SIRAL2, STX11, GPR141, HSPB7, GNAO1, ACTG2, ACVR1C, HSD17B13, CALCR, KRT6A, SPAG4, IER3, KCNH2, CTNNA3, PPP1R1C, EBI3, C1QTNF12, RAB6B, PNCK, IL18R1, CIMAP3, RNF208, FRZB, NIM1K, INAVA, MARCHF4, GPNMB, SEPTIN5, PTN, YPEL4, RAB9B, VIT, GTPBP6, CCER2, COL19A1, HK2, LGALS9B, SERPINB11, RBM38, LIPK, FBXL13, ADAM19, DOC2A, SGCD, SUN3, CAPN12, KIAA1755, ARNT2, EVPL, KCNJ16, PTK2B, INHA, TSPAN1, FANCB, DUOXA1, RGS1, ALOXE3, PTPRR, NAIP, PKD1L2, CNTNAP3C, KYAT1, HMGB3, RHOU, PTH2R, ENKUR, VTCN1, IL17D, PFKP, KRT17, PLEKHG6, KCNK12, WHRN, ANXA4, CST6, PRSS22, DLK2, CREG2, MFAP2, MYH14, QSOX1, IGF2BP2, CYB5R2, HAPLN3, C11orf96, SMOC2, SPMIP6, SLC26A4, KLHDC7B, SERPINE1, MROH6, ENDOG, DCST2, SLC16A1, LDLRAD2, OMD, ITGB6, PTPRF, HAGHL, BNIPL, CHIT1, ITGA8, P2RY1, PALM3, CNN1, SLC6A2, PNPLA7, BAIAP2L1, B3GNT7, CLDN1, SFRP1, PKDCC, PKP1, NOTUM, LMTK3, NGF, PCDHGA1, AHNAK2, TIMP3, CYP1A1, AFAP1, BMERB1, CLIC3, TMEM178A, MTMR4, DACT3, TRIM64B, VWCE, CX3CL1, RORB, KRT19, PGAP4, SCX, IGSF3, HR, ACHE, PTGIS, ODAD1, MEX3D, HBQ1, PDGFRL, STPG3, LRRC75B, CFTR, SUGCT, FAM131B, PROCR, ICAM5, KL, CALHM3, COMP, EPHX4, IL2RA, MUC16, CYP8B1, PGR, CR1, SCEL, CCSAP, BMX, DNAH11, SPEG, KCNMB1, EMX2, TLX2, CD160, NECTIN4, TREML1, ZBED2, ANO1, FBXL22, NPW, ANKRD24, GIPR, PADI1, WNT7B, H3C10, CXCR6, SYT8, CRYM, SYTL1, SACK1A, C14orf132, SEPTIN3, LOX, FXYD5, FBXO32, A2ML1, CNTF, MLPH, IL18BP, PPP2R3B, MYOC, AIFM3, SLC7A11, DIO2, TNFSF14, GABRG2, SPATA46, JPT1, MRO, ALPK2, ADAP1, B3GALT5, HILPDA, PTHLH, NTN5, ST6GALNAC5, ROBO3, TRHDE, ATP10B, FAM110A, PLCH2, MYO7B, APOM, SLC22A2, TYW1B, VWA3A, TMEM158, TRIM61, P2RX5, SYT16, TNC, AQP1, TMEM191B, LIMCH1, SFN, SACK1G, CRH, GATA3, COL12A1, MMRN1, SOX4, LRRN1, COTL1, CYSRT1, EDN3, PLPP7, PCDHB13, NMNAT2, KRT16, PRG2, PKP2, SEMA4A, SLC6A9, AK5, RNF223, SCUBE3, SLC5A11, CDH2, TMEM108, RHOD, CELSR1, DAPK1, CCN5, P2RX1, APOBR, ACKR2, SPTBN2, TPBG, TAS1R3, PRSS8, SLC6A11, PLEKHN1, RIPOR3, GPS2, DUSP10, FMO1, MADCAM1, SLC6A15, HSF4, SOX9, PLPPR4, ANGPTL4, PRL, HHIP, WFDC3, TMPRSS9, NLRP2, SLCO2A1, SERPINE2, TMEM191C, SLC6A8, IL1RN, PLPP2, ZNF703, BIRC7, PRR15, PTGES, TTR, IL1R2, PLCD3, CRB2, ASPN, USP18, WT1, TMEM238, PBX4, ARHGAP45, PRRX2, SLC1A6, SLC12A8, SOWAHD, LLGL2, CR1L, PIANP, B4GALNT3, PI16, P2RX6, ZBTB20, CD9, LAMC2, EFHD1, C8G, HTRA4, IZUMO4, CTSG, LVRN, XCR1, GPRC5A, LYNX1, INSIG1, DSG2, PTGFRN, TBC1D3D, TIMP2, GPR4, NCS1, PDZD7, SDC4, CORO2A, STAB2, PZP, CSF2RB, CHI3L1, ANXA8L1, KLRG2, ASCL2, ENTPD8, WIPF3, MISP, P2RX2, ADSS1, GPLD1, UNC13D, RIMKLA, EPHA5, SYDE1, ACOT2, NBPF4, TECR, HMGCS2
